Gene lists read by software from the paper's tables and supplementary files (Rummagene). Names were converted to human gene symbols, whatever the organism studied; row order is not kept.

Genes (6): CAVIN4, GSDMA, GYPC, SYNE2, THAP9, USP36
Column: fcvm-10-1152851.pdf-1-Gene; fcvm-10-1152851.nxml--Gene
Caption: atrial appendage using GTEx database with threshold: nominal p-values < the nominal p-value threshold (**Table 1**)  Seven m6A-SNPs of seven genes associated with atrial fibrillation shows eQTL signalsSYNE2RPL3lGSDMAUSP36GYPCTHAP9CAVIN4

Paper: PMC10250744
